Source: Rummagene, which extracts columns of genes from supplementary tables. Genes are given as human symbols even where the study used another organism, and not in the table's order.

Genes (5): AKT1, CTNNB1, EGFR, MMP9, VEGFA
Column: 12906_2024_Article_4356.nxml-Table_2-Hub_protein

Paper: PMC10807192
